Paper: PMC8223305
Gene lists read by software from the paper's tables and supplementary files (Rummagene). Names were converted to human gene symbols, whatever the organism studied; row order is not kept.

Column: 13000_2021_Article_1117.nxml--Unnamed_0
Caption: did not include them in the IHC studies. HMH associated with UESL in case **5**  Immunohistochemistry findings in UESL cases. +++: strong staining intensity; ++: moderate staining intensity; +: weak staining intensity; f: focal stainingVimentinHepPar1Glypican 3Arginase-1DesminSMACD56CD10CD68BCL2PD-L1C-KitCD34Ki67
Genes (8): MME NCAM1 CD274 SMN1 KIT CD68 BCL2 CD34
